Paper: PMC10713998
Source: Rummagene, which extracts columns of genes from supplementary tables. Genes are given as human symbols even where the study used another organism, and not in the table's order.

Column: Table_8.XLSX-Sheet1-exposure; Table_8.XLSX-Sheet2-exposure; Table_7.XLSX-Sheet1-exposure; Table_5.XLSX-Sheet1-exposure; Table_5.XLSX-Sheet2-exposure; and 22 more
Caption: MR-Egger and IVW tests showed no obvious heterogeneity for IL-17 (all p > 0.05) (**Supplementary Table 8**)  Click here for additional data file
Genes (24): CCL2, CCL27, CCL5, CCL7, CSF1, CSF3, CXCL10, CXCL9, HGF, IL10, IL13, IL17A, IL18, IL1RN, IL2, IL4, IL5, IL6, IL7, IL9, KITLG, MIF, TNFSF10, VEGFA

Column: Table_8.XLSX-Sheet3-exposure; Table_8.XLSX-Sheet4-exposure; Table_10.XLSX-Sheet3-exposure; Table_10.XLSX-sheet4-exposure; Table_9.XLSX-Sheet3-exposure; and 1 more
Caption: MR-Egger and IVW tests showed no obvious heterogeneity for IL-17 (all p > 0.05) (**Supplementary Table 8**)  Click here for additional data file
Genes (23): CCL2, CCL27, CCL5, CCL7, CSF1, CSF3, CXCL9, HGF, IL10, IL13, IL17A, IL18, IL1RN, IL2, IL4, IL5, IL6, IL7, IL9, KITLG, MIF, TNFSF10, VEGFA
